Paper: PMC12106685
Source: Rummagene, which extracts columns of genes from supplementary tables. Genes are given as human symbols even where the study used another organism, and not in the table's order.

Column: 41598_2025_759_MOESM9_ESM.xlsx-Sheet1-Unnamed_1
Genes (568): AATF ABL1 ACAA2 ACKR3 ACVR1 ACVR1B ADORA1 AEN AGT AGTR2 AIFM1 AKT1 ANXA6 APAF1 APPL1 AR ARHGEF2 ARL6IP5 ARMC10 ARRB2 ASAH2 ATF3 ATF4 ATM ATP2A1 ATP2A3 ATP5IF1 AVP BAD BAG3 BAG5 BAG6 BAK1 BAX BBC3 BCAP31 BCL10 BCL2 BCL2A1 BCL2L1 BCL2L10 BCL2L11 BCL2L12 BCL2L14 BCL2L2 BCL3 BCLAF1 BDKRB2 BDNF BECN1 BID BIK BIRC6 BLOC1S2 BMF BMP4 BMP5 BMPR1B BNIP3 BNIP3L BOK BRCA1 BRCA2 BRSK2 BTK CAAP1 CASP1 CASP10 CASP12 CASP2 CASP3 CASP4 CASP5 CASP8 CASP8AP2 CASP9 CAV1 CCAR2 CCK CD14 CD24 CD27 CD28 CD38 CD3E CD44 CD5 CD70 CD74 CDIP1 CDKN1A CDKN2D CEBPB CFLAR CHAC1 CHCHD10 CHEK2 CIB1 CIDEB CLU COA8 COL2A1 CRADD CREB3 CREB3L1 CRH CRIP1 CSF2 CSNK2A1 CSNK2A2 CTH CTNNA1 CTSC CTTN CUL1 CUL2 CUL3 CUL4A CUL5 CX3CL1 CX3CR1 CXCL12 CYLD CYP1B1 DAB2IP DAP DAP3 DAPK1 DAPK2 DAPK3 DAPL1 DAXX DBH DCC DDIAS DDIT3 DDIT4 DDX3X DDX47 DDX5 DEDD DEDD2 DELE1 DEPTOR DIABLO DIDO1 DNAJA1 DNAJC10 DNM1L DPF2 DYRK2 E2F1 E2F2 EDA2R EIF2AK3 ELL3 ENO1 EP300 EPHA2 EPO ERBB3 ERCC6 ERN1 ERN2 ERO1A ERP29 EYA1 EYA2 EYA3 EYA4 FADD FAF1 FAIM FAIM2 FAM162A FAS FASLG FASTK FBH1 FBXW7 FEM1B FGA FGB FGF10 FGFR1 FGFR3 FGG FHIT FIGNL1 FIS1 FNIP2 FSTL1 FXN FYN FZD9 G0S2 GABARAP GATA1 GATA4 GCLM GDNF GFRAL GGCT GHITM GNAI2 GNAI3 GPER1 GPX1 GRINA GSDME GSK3A GSK3B GSKIP GSTP1 GZMB HDAC1 HERPUD1 HGF HIC1 HIF1A HINT1 HIP1 HIP1R HIPK1 HIPK2 HMGB2 HMOX1 HNRNPK HRAS HRK HSPA1A HSPA1B HSPB1 HTRA2 HTT HYAL2 HYOU1 ICAM1 IFI16 IFI27 IFI27L1 IFI27L2 IFI6 IFNB1 IFNG IGF1 IKBKE IL12A IL19 IL1A IL1B IL2 IL20RA IL33 IL4 IL6R IL7 INCA1 ING2 ING5 INHBA INHBB INS ITGA6 ITGAM ITGAV ITM2C ITPR1 ITPRIP IVNS1ABP JAK2 JMY JUN KDM1A KITLG KRT18 KRT8 LCK LGALS12 LGALS3 LRRK2 LTBR LY96 MADD MAEL MAGEA3 MAP2K5 MAP3K5 MAPK7 MAPK8 MAPK8IP1 MAPK8IP2 MAPK9 MARCHF7 MAZ MCL1 MDM2 MELK MFF MIF MKNK2 MLH1 MLLT11 MMP9 MNT MOAP1 MPV17L MSH2 MSH6 MSX1 MUC1 MUL1 MYBBP1A NACC2 NANOS3 NBN NCK1 NCK2 NDUFA13 NDUFS3 NFATC4 NFE2L2 NGF NGFR NHERF1 NKX3-1 NLE1 NME5 NMT1 NOC2L NOG NOL3 NONO NOS3 NOX1 NR4A2 NUPR1 OPA1 P2RX4 P2RX7 P4HB PAK2 PAK5 PARK7 PARP1 PARP2 PAWR PCGF2 PDCD10 PDCD5 PDCD6 PDIA3 PDK1 PDK2 PDPK1 PDX1 PEA15 PELI3 PERP PF4 PHIP PHLDA3 PIAS4 PIDD1 PIH1D1 PIK3R1 PINK1 PLAGL2 PLAUR PLEKHF1 PLSCR3 PMAIP1 PML POLB POU4F1 POU4F2 PPARD PPIA PPIF PPM1F PPP1CA PPP1R13B PPP1R15A PPP2R1B PPP3CC PPP3R1 PRDX2 PRELID1 PRKCA PRKCD PRKDC PRKN PRKRA PRODH PSEN1 PSMD10 PSME3 PTEN PTGIS PTH PTPMT1 PTPN1 PTPN2 PTPRC PTTG1IP PYCARD QARS1 RACK1 RAF1 RB1 RB1CC1 RBCK1 RELA RET RFFL RHOT1 RHOT2 RIPK1 RIPK3 RNF183 RNF186 RNF34 RNF41 RPL11 RPL26 RPS27L RPS3 RPS6KB1 RPS7 RRP8 RTKN2 RTL10 S100A8 S100A9 SCG2 SCN2A SCRT2 SELENOK SELENOS SENP1 SEPTIN4 SERINC3 SERPINE1 SFN SFPQ SFRP1 SFRP2 SGMS1 SGPL1 SGPP1 SH3RF1 SHH SHISA5 SIAH1 SIAH2 SIRT1 SIVA1 SKIL SLC25A5 SLC35F6 SMAD3 SNAI1 SNAI2 SNW1 SOD1 SOD2 SORT1 SP100 SRC SRPX SST SSTR3 STK11 STK24 STK25 STK3 STK4 STRADB STX4 STYXL1 SYVN1 TAF9 TAF9B TCF7L2 TERT TFDP1 TFDP2 TFPT TGFB1 TGFB2 TGFBR1 THBS1 TICAM1 TICAM2 TIMM50 TIMP3 TLR3 TLR4 TM2D1 TMBIM1 TMBIM6 TMC8 TMEM102 TMEM109 TMEM117 TMEM14A TMEM161A TNF TNFAIP3 TNFRSF10A TNFRSF10B TNFRSF10C TNFRSF12A TNFRSF1A TNFRSF1B TNFRSF25 TNFSF10 TNFSF12 TOPORS TP53 TP53BP2 TP63 TP73 TPD52L1 TPT1 TRADD TRAF1 TRAF2 TRAF7 TRAP1 TRIAP1 TRIB3 TRIM32 TRIM39 TXNDC12 TYROBP UACA UBB UBE2K UBE4B UBQLN1 UMOD UNC5B URI1 USP28 USP47 VDAC2 VNN1 WDR35 WNT4 WWOX XBP1 YAP1 YBX3 YWHAB YWHAE YWHAG YWHAH YWHAQ YWHAZ ZC3HC1 ZDHHC3 ZMYND11 ZNF205 ZNF385A ZNF385B ZNF622 ZSWIM2

Column: 41598_2025_759_MOESM9_ESM.xlsx-Sheet1-Unnamed_2
Genes (51): AIM2 BAK1 BAX CASP1 CASP3 CASP4 CASP5 CASP6 CASP8 CASP9 CHMP2A CHMP2B CHMP3 CHMP4A CHMP4B CHMP4C CHMP6 CHMP7 CYCS ELANE GPX4 GSDMA GSDMB GSDMC GSDMD GSDME GZMB HMGB1 IL18 IL1A IL1B IL6 IRF1 IRF2 NLRC4 NLRP1 NLRP2 NLRP3 NLRP6 NLRP7 NOD1 NOD2 PJVK PLCG1 PRKACA PYCARD SCAF11 TIRAP TNF TP53 TP63

Column: 41598_2025_759_MOESM9_ESM.xlsx-Sheet1-Unnamed_3
Genes (87): ABCC1 ACACA ACO1 ACSF2 ACSL1 ACSL3 ACSL4 ACSL5 ACSL6 AIFM2 AKR1C1 AKR1C2 AKR1C3 ALOX12 ALOX15 ALOX5 ATG5 ATG7 ATP5MC3 BACH1 CARS1 CBS CD44 CHAC1 CISD1 CP CRYAB CS CYBB DPP4 EMC2 FADS2 FANCD2 FDFT1 FTH1 FTL FTMT G6PD GCLC GCLM GLS2 GOT1 GPX4 GSS HMGCR HMOX1 HSBP1 HSPB1 IREB2 KEAP1 LPCAT3 MAP1LC3A MAP1LC3B MAP1LC3C MT1G NCOA4 NFE2L2 NFS1 NOX1 NQO1 OTUB1 PCBP1 PCBP2 PEBP1 PGD PHKG2 PRNP PROM2 PTGS2 RPL8 SAT1 SAT2 SLC11A2 SLC1A5 SLC39A14 SLC39A8 SLC3A2 SLC40A1 SLC7A11 SQLE STEAP3 TF TFRC TP53 VDAC2 VDAC3 ZEB1

Column: 41598_2025_759_MOESM9_ESM.xlsx-Sheet1-Unnamed_4
Genes (365): ABL1 ABL2 ACER2 ADRA1A ADRB2 AKT1 AMBRA1 ATF6 ATG101 ATG13 ATG14 ATG2A ATG2B ATG5 ATG7 ATM ATP13A2 ATP6V0A1 ATP6V0A2 ATP6V0B ATP6V0C ATP6V0D1 ATP6V0D2 ATP6V0E1 ATP6V0E2 ATP6V1A ATP6V1B1 ATP6V1B2 ATP6V1C1 ATP6V1C2 ATP6V1D ATP6V1E1 ATP6V1E2 ATP6V1G1 ATP6V1G2 ATP6V1H AUP1 BAD BAG3 BCL2 BCL2L11 BECN1 BMF BNIP3 BNIP3L BOK C9orf72 CALCOCO2 CAMKK2 CAPN1 CAPNS1 CASP1 CASP3 CDC37 CDK5 CDK5R1 CHMP4A CHMP4B CISD2 CLEC16A CLN3 CLU CPTP CSNK2A2 CTSA CTTN DAP DAPK1 DAPK2 DAPK3 DAPL1 DCN DDIT3 DDRGK1 DEPDC5 DEPP1 DHRSX DNM1L DRAM1 DRAM2 EEF1A1 EEF1A2 EIF2AK4 EIF4G1 EIF4G2 ELAPOR1 EP300 EPM2A ERCC4 ERN1 EXOC1 EXOC4 EXOC7 EXOC8 FBXL2 FBXO7 FBXW7 FEZ1 FEZ2 FLCN FOXK1 FOXK2 FOXO1 FOXO3 FTH1 FTL FYCO1 FZD5 GAPDH GATA4 GBA1 GFAP GNAI3 GOLGA2 GPR137 GPR137B GPSM1 GSK3A GSK3B HAX1 HDAC6 HERC1 HGF HIF1A HMGB1 HMOX1 HSP90AA1 HSPA8 HSPB1 HSPB8 HTR2B HTRA2 HTT HUWE1 IFI16 IFNG IKBKG IL10 IL10RA IL4 IRGM ITPR1 KAT5 KAT8 KDM4A KDR KEAP1 KIF25 KLHL22 KLHL3 LACRT LAMP1 LAMP2 LAMP3 LAMTOR1 LAMTOR2 LAMTOR3 LAMTOR4 LAMTOR5 LARP1 LEP LEPR LGALS8 LRRK2 LRSAM1 LZTS1 MAP1LC3A MAP1LC3B MAP1LC3C MAP3K7 MAPK15 MAPK3 MAPK8 MAPT MCL1 MEFV MET MFN2 MFSD8 MID2 MLST8 MT3 MTCL1 MTCL2 MTCL3 MTDH MTM1 MTMR3 MTMR4 MTMR8 MTMR9 MTOR NCOA4 NEDD4 NLRP6 NOD1 NOD2 NPC1 NPRL2 NRBP2 NUPR1 OPTN ORMDL3 OSBPL7 PAFAH1B2 PARK7 PHB2 PHF23 PIK3C2A PIK3C3 PIK3CA PIK3CB PIK3R2 PIM2 PINK1 PIP4K2A PIP4K2B PIP4K2C PJVK PLEKHF1 PLK2 PLK3 POLDIP2 PRKAA1 PRKAA2 PRKAB1 PRKAB2 PRKACA PRKAG1 PRKAG2 PRKAG3 PRKD1 PRKN PSAP PTPN22 PYCARD QSOX1 RAB39B RAB3GAP1 RAB3GAP2 RAB7A RAB8A RALB RASIP1 RB1CC1 RETREG1 RETREG3 RHEB RIPK2 RMC1 RNF152 RNF41 RNF5 ROCK1 RPTOR RRAGA RRAGB RRAGC RRAGD RUBCN RUFY4 SCFD1 SCOC SEC22B SESN1 SESN2 SESN3 SH3BP4 SH3GLB1 SIRT1 SIRT2 SLC38A9 SMCR8 SMG1 SNCA SNRNP70 SNX32 SNX5 SNX6 SPTLC1 SPTLC2 SQSTM1 SREBF1 SREBF2 STAT3 STBD1 STING1 STK11 STUB1 SUPT5H SVIP SYNPO2 TAB2 TAB3 TBC1D14 TBC1D25 TBK1 TEX264 TFEB TICAM1 TIGAR TLK2 TMEM150A TMEM150B TMEM150C TMEM39A TMEM39B TMEM59 TOMM7 TP53 TP53INP1 TP53INP2 TPCN1 TPCN2 TREM2 TRIB3 TRIM13 TRIM14 TRIM21 TRIM22 TRIM27 TRIM34 TRIM38 TRIM5 TRIM6 TRIM65 TRIM68 TRIM8 TRIML1 TRIML2 TSC1 TSC2 TSPO UBA5 UBQLN1 UBQLN2 UBQLN4 UCHL1 UFC1 UFL1 UFM1 ULK1 USP10 USP13 USP30 USP33 USP36 UVRAG VDAC1 VPS13C VPS13D VPS26A VPS26B VPS35 WAC WASHC1 WDFY3 WDR24 WDR41 WDR6 WDR81 WIPI2 ZC3H12A ZKSCAN3 ZMPSTE24

Column: 41598_2025_759_MOESM9_ESM.xlsx-Sheet1-Unnamed_5
Genes (94): AIFM1 ALOX15 BAX BCL2 BID BIRC2 BIRC3 CAMK2B CAPN1 CAPN2 CASP1 CASP8 CFLAR CHMP1A CHMP2A CHMP2B CHMP4A CHMP4B CHMP4C CHMP5 CHMP6 CHMP7 CYBB CYLD DNM1L EIF2AK2 FADD FAF1 FAS FASLG FTH1 FTL GLUD1 GLUD2 HMGB1 HSP90AA1 IFNAR1 IFNAR2 IFNB1 IFNG IFNGR1 IFNGR2 IL1A IL1B IL33 IRF9 JAK1 JAK2 JAK3 MAPK8 MLKL NLRP3 PARP1 PGAM5 PLA2G4A PPIA PPID PYCARD RBCK1 RIPK1 RIPK3 RNF31 SHARPIN SMPD1 SPATA2 SQSTM1 STAT1 STAT2 STAT3 STAT4 STAT5A STAT5B STAT6 TICAM1 TLR3 TLR4 TNF TNFAIP3 TNFRSF10A TNFRSF10B TNFRSF1A TNFSF10 TRADD TRAF2 TRAF5 TRPM7 TYK2 USP21 VDAC1 VDAC2 VDAC3 VPS4A XIAP ZBP1

Column: 41598_2025_759_MOESM9_ESM.xlsx-Sheet1-Unnamed_6
Genes (19): ATP7A ATP7B CDKN2A DBT DLAT DLD DLST FDX1 GCSH GLS LIAS LIPT1 LIPT2 MTF1 NFE2L2 NLRP3 PDHA1 PDHB SLC31A1

Column: 41598_2025_759_MOESM9_ESM.xlsx-Sheet1-Unnamed_7
Genes (6): ADPRS AIFM1 HSPA1A MIF OGG1 RNF146

Column: 41598_2025_759_MOESM9_ESM.xlsx-Sheet1-Unnamed_8
Genes (12): ATG5 ATG7 BECN1 CDC42 CDH1 CTNNA1 CYBB MYH14 RHOA RNF146 RUBCN UVRAG

Column: 41598_2025_759_MOESM9_ESM.xlsx-Sheet1-Unnamed_9
Genes (7): CAMP ELANE MIA MMP1 MPO PADI4 SLC8A1

Column: 41598_2025_759_MOESM9_ESM.xlsx-Sheet1-Unnamed_10
Genes (219): ABCA2 ABCB9 ACP2 ACP5 ADGRE2 AGA AP1B1 AP1G1 AP1M1 AP1M2 AP1S1 AP1S2 AP1S3 AP3B1 AP3B2 AP3D1 AP3M1 AP3M2 AP3S1 AP3S2 AP4B1 AP4E1 AP4M1 AP4S1 ARF1 ARL8B ARSA ARSB ARSG ASAH1 ATP10B ATP13A2 ATP6AP1 ATP6V0A1 ATP6V0A2 ATP6V0A4 ATP6V0B ATP6V0C ATP6V0D1 ATP6V0D2 ATP6V1H BLK BLOC1S1 BLOC1S2 BORCS5 BORCS6 BTK CBL CD164 CD300A CD63 CD68 CD84 CHGA CLN3 CLN5 CLNK CLTA CLTB CLTC CLTCL1 CLU CPLX2 CTNS CTSA CTSB CTSC CTSD CTSE CTSF CTSG CTSH CTSK CTSL CTSO CTSS CTSV CTSW CTSZ DEF8 DNASE2 DNASE2B ENTPD4 FER FERRY3 FES FGR FLCN FOXF1 FTH1 FTL FUCA1 GAA GAB2 GALC GALNS GATA2 GBA1 GCC2 GGA1 GGA2 GGA3 GLA GLB1 GM2A GNPTAB GNPTG GNS GUSB HDAC6 HEXA HEXB HGS HGSNAT HMOX1 HPS6 HSPA8 HYAL1 IDS IDUA IGF2R IL13 IL13RA2 IL4 IL4R KIF1B KIT KXD1 LAMP1 LAMP2 LAMP3 LAMTOR1 LAPTM4A LAPTM4B LAPTM5 LAT LAT2 LGALS9 LGMN LIPA LRRK2 LYN M6PR MAN2B1 MANBA MAP1LC3A MAP6 MCOLN1 MFSD8 MILR1 MRGPRX2 MT3 MYH9 NAGA NAGLU NAGPA NAPSA NCOA4 NDEL1 NEDD4 NEU1 NPC1 NPC2 NR4A3 PDPK1 PIK3C3 PIK3CD PIK3CG PIP4K2A PIP4K2B PIP4P1 PLA2G15 PLA2G3 PLEKHM1 PLEKHM2 PPT1 PPT2 PSAP PSAPL1 PTGDR PTGDS RAB34 RAB3A RAB7A RAC2 RUBCNL S100A13 SCARB2 SGSH SLC11A1 SLC11A2 SLC17A5 SMPD1 SNAP23 SNAPIN SNX16 SNX4 SORL1 SORT1 SPAG9 SPHK2 SQSTM1 STXBP1 STXBP2 SUMF1 SYK SYTL4 TCIRG1 TFEB TMEM106B TPP1 TSLIG3A UNC13D VAMP7 VAMP8 VPS33A VPS33B VPS4A ZFYVE16

Column: 41598_2025_759_MOESM9_ESM.xlsx-Sheet1-Unnamed_11
Genes (6): CA9 CHUK IKBKB IKBKG NFKB1 RELA

Column: 41598_2025_759_MOESM9_ESM.xlsx-Sheet1-Unnamed_13
Genes (23): AGER CDK6 CSF3 CTSG CXCL1 CXCL8 ELANE GSDMD HMGB1 MMP9 MPO MYD88 NOX1 NOX3 NOX4 PADI4 PLA2G7 PRKCA PRKCB PRKCZ PRTN3 TGFB1 TLR2

Column: 41598_2025_759_MOESM9_ESM.xlsx-Sheet1-Unnamed_14
Genes (34): ATG5 BAX CALR CASP1 CASP8 CD4 CD8A CD8B CXCR3 EIF2AK3 ENTPD1 FOXP3 HMGB1 HSP90AA1 IFNA1 IFNB1 IFNG IFNGR1 IL10 IL17A IL17RA IL1B IL1R1 IL6 LY96 MYD88 NLRP3 NT5E P2RX7 PDIA3 PIK3CA PRF1 TLR4 TNF

Column: 41598_2025_759_MOESM9_ESM.xlsx-Sheet1-Unnamed_15
Genes (321): ABHD2 ABHD4 ABL1 ADCY10 AFP AKT1 AKT2 AKT3 ANGPTL2 ANGPTL4 ANKRD13C ANXA5 APOBEC3G AR ARHGEF7 ATF4 BAD BAG1 BAK1 BAX BCAR1 BCL2 BCL2L1 BCL2L11 BCL2L15 BDNF BID BIRC3 BIRC5 BMF BMP6 BNIP3 BNIP3L BRAF BRCA2 BRMS1 BSG BST2 CALR CASP10 CASP3 CASP6 CASP8 CASP9 CAV1 CBL CCAR2 CCDC178 CCN1 CCN2 CCN6 CCND1 CCR7 CD151 CD24 CD36 CD44 CD63 CDCP1 CDH1 CDH2 CDH3 CDK11A CDK11B CDKN1A CDKN1B CDKN2A CDKN3 CEACAM1 CEACAM3 CEACAM5 CEACAM6 CEBPB CEMIP CFLAR CHEK2 CLDN1 CLU COL13A1 COL4A2 CPEB2 CPT1A CRYAB CSNK2A1 CSPG4 CTNNB1 CTNND1 CTTN CXCL12 CXCL8 CXCR4 CYCS DAP3 DAPK1 DAPK2 DOCK1 E2F1 EDA2R EDIL3 EEF1A1 EEF2K EGF EGFR EIF2AK3 ELANE ELK1 EPHA2 EPHB6 ERBB2 ETV4 EZH2 FADD FAS FASLG FASN FGF2 FN1 GDF2 GLI2 GLO1 GLUD1 GRHL2 HAVCR2 HGF HIF1A HK2 HMCN1 HMGA1 HMOX1 HRAS HRC HSP90B1 HTRA1 IFI27 IGF1 IGF1R IL17A IL1RAP IL6 ILK INHBB IQGAP1 ITGA2 ITGA3 ITGA4 ITGA5 ITGA6 ITGA8 ITGAV ITGB1 ITGB3 ITGB4 ITPRIP KDM3A KDR KL KLF12 KRAS LAMA3 LAMB3 LAMC2 LATS1 LGALS1 LGALS3 LMO3 LPAR1 LRP1 LTB4R2 LTF MAP2K1 MAPK1 MAPK11 MAPK3 MAPK8 MAVS MCL1 MDM2 MEGF11 MET MGAT5 MMP11 MMP13 MMP2 MMP9 MNX1 MSLN MTA1 MTDH MTOR MUC1 MYBBP1A MYC MYH9 MYO5A NAT1 NFE2L2 NOTCH1 NOTCH3 NOX4 NQO1 NRAS NTF3 NTRK1 NTRK2 OLFM3 PAK1 PAK2 PAK3 PAK4 PARP1 PBK PDCD4 PDGFB PDGFRB PDK4 PHLDA2 PIK3CA PIK3CB PIK3CG PIK3R1 PIK3R2 PIK3R3 PIN1 PLAT PLAU PLAUR PLG PLK1 PPARG PPP1R13B PPP2CA PPP2R1A PPP2R2A PPP2R2D PPP2R5A PRDX4 PRKACA PRKCA PRKCI PRKCQ PRP4K PTEN PTGS2 PTHLH PTK2 PTK2B PTK6 PTPN1 PTPN11 PTRH2 PYCARD RAC1 RAD9A RAF1 RANBP9 RB1 RBL2 RELA RHOA RHOB RHOG RIPK1 ROCK1 RPS6KB1 S100A4 SATB1 SDCBP SEMA7A SERPINA1 SESN1 SESN2 SESN3 SFN SHC1 SIK1 SIK2 SIRPA SIRT1 SIRT3 SKP2 SLC2A1 SMAD4 SNAI2 SOD2 SP1 SPIB SPINK1 SRC STAT3 STK11 TCF7L2 TGFB1 THBS1 TIMP1 TLE1 TLE5 TLN1 TLR3 TNFRSF10B TNFRSF12A TNFRSF1A TNFSF10 TP53 TPM1 TRAF2 TRIM31 TSG101 TUBB3 TWIST1 UBE2C VEGFA VPS37A VTN XIAP YAP1 YWHAZ ZBTB7A ZEB1 ZEB2 ZNF304 ZNF32

Column: 41598_2025_759_MOESM9_ESM.xlsx-Sheet1-Unnamed_16
Genes (65): ADGRG1 AKT1 ATF6 ATP23 CAMK2B CASP3 CASP4 CASP7 CASP9 CCR4 CDK4 CDKN3 CFD CSF1 CTDSP2 DDIT3 DSTYK EIF2S1 ERN1 G6PC2 GPR15 GPR153 HACD2 HSPA5 HSPB8 IGF1R INSRR ITPR3 LCK LPAR1 MAP2K2 MAPK1 MAPK14 MAPK8 MARK4 MCU MKNK2 MYLK NFKB1 NT5C PDCD5 PDCD6IP PEBP1 PHB1 PI4KB PLPP2 PPP3CA PRAG1 PRKACG PRKAG3 RGR RNF181 RYR1 RYR2 SSTR3 SSTR5 TAAR5 TAAR9 TNFRSF19 TNK2 TP53 UBE2U UQCRC1 USP10 XBP1

Column: 41598_2025_759_MOESM9_ESM.xlsx-Sheet1-Unnamed_17
Genes (7): ARF6 CSNK2A1 GIT1 MET MTOR PFKFB3 RAC1

Column: 41598_2025_759_MOESM9_ESM.xlsx-Sheet1-Unnamed_18
Genes (23): AR AURKA CTNNA1 CTTN CXCL8 DIAPH1 EZR FOXO1 GZMB KIF2C LPAR2 MAP1LC3A MCOLN1 MRTFA MTOR MTUS2 PCK2 PIKFYVE PTK2 RHOA ROCK1 TNFSF10 TP53
